Paper: PMC13776470 (part 1 of 2)
Gene lists read by software from the paper's tables and supplementary files (Rummagene). Names were converted to human gene symbols, whatever the organism studied; row order is not kept.

Column: 12888_2026_8369_MOESM1_ESM.xlsx-ST_10_GWAS_table_of_contents-Unnamed_19
Genes (52): AGBL2, ASCC3, BIRC6, C1QTNF4, CAMK2G, CCDC68, CCDC71, CHADL, COX19, CYP2W1, DAG1, DYNLRB1, FANCL, FNBP4, FOLH1, FOXP2, IHO1, IP6K2, IPO9, KLHDC8B, LHX8, LRPPRC, LYRM9, METTL15, MMP16, MTCH2, MVK, MYBPC3, NDUFS3, NEGR1, NICN1, NUP160, OR4C12, OR4C13, OR4C3, OR4S1, PDE3B, PML, PSMC3, QARS1, QRICH1, RAPSN, RASSF10, RBX1, SIM1, SMAD5, TET2, TLR4, TRIM51G, TYW3, UBE3B, USP4

Column: 12888_2026_8369_MOESM1_ESM.xlsx-ST_10_GWAS_table_of_contents-Unnamed_21
Genes (103): AGBL2, AGBL4, ARHGAP27, ARIH2, ASCC3, BAIAP2, BIRC6, BMAL1, BSN, C3orf62, CAMK2G, CCDC71, CDHR4, CELF1, CELF2, CFAP77, CHADL, CHLSN, CHORDC1, CIMIP7, CNTN5, CYP2W1, DAB1, DAG1, ELAVL4, EP300, FAM120A, FANCL, FNBP4, FOXP2, GGT7, GRIK2, GSS, HS6ST3, IHO1, IMPDH2, IP6K1, IP6K2, IPO9, ITCH, KCTD10, KLHDC8B, LAMB2, LIN28B, LMOD1, LMTK1, LRPPRC, LSAMP, LYRM9, MDGA1, MEIS1, MMAB, MMP16, MTCH2, MVK, MYBPC3, MYO1H, NCAM1, NCOA6, NDST2, NDUFS3, NEGR1, NUP160, OR4C5, PAX6, PCDH9, PHF2, PIGU, PLCH2, PML, PPA2, PRKAR2A, PSMC3, QARS1, QRICH1, RANGAP1, RAPSN, RERG, RHOA, RNF123, SETBP1, SHISA4, SIM1, SIX3, SLC25A20, SLC39A13, SLC44A5, SPI1, TCF4, TCTA, TET2, TRAIP, TRIM51G, TRPC7, TTC27, UBE3B, USP4, VRK2, WDR6, WNT3, YIPF4, ZC3H7B, ZSWIM8

Column: 12888_2026_8369_MOESM1_ESM.xlsx-ST13_FOCUS-Unnamed_1
Genes (769): AAR2, ABCC4, ABHD14A, ABHD14B, ABHD15, ACACB, ACO2, ACP2, ACSS2, ACTG1, ACY1, ADAP1, ADAP2, ADIPOR1, ADK, ADORA1, ADSL, AGAP5, AHCY, AIMP1, AK8, AKAP11, ALAS1, ALDOB, ALG6, ALKBH2, ALYREF, AMBRA1, AMT, ANAPC11, ANKRD13A, ANKRD13B, ANKRD46, ANXA7, AP2B1, AP3M1, APEH, AQP1, ARFGAP2, ARHGAP1, ARHGAP42, ARHGDIA, ARHGDIB, ARID3B, ARIH2, ARL14EP, ARL16, ARL8A, ARMH1, ASCC3, ASPN, ASPSCR1, ASTN2, ATAD3A, ATAD3B, ATAD5, ATG13, ATG4C, ATP13A2, ATP2A2, ATP6V0B, ATP6V1C1, ATP6V1E2, ATP8B1, ATRIP, AUH, AVL9, AZIN1, B4GALT2, BAALC, BAHCC1, BAIAP2, BCO2, BEND5, BEST4, BFAR, BICD2, BLMH, BMAL1, BRD3, BRD3OS, BSN, BTBD10, BTBD19, BTG2, C11orf71, C12orf60, C12orf76, C18orf54, C1QTNF4, C1orf174, C3orf18, C3orf62, C9orf72, CAAP1, CACNA2D2, CALML6, CAMK1D, CAMK2G, CAMKMT, CAPZA2, CARD19, CATSPER3, CAV1, CAV2, CCDC134, CCDC137, CCDC24, CCDC51, CCDC71, CCL2, CCL5, CCNYL1, CCT6B, CD276, CD36, CD7, CD82, CDC123, CDC20, CDC25A, CDH2, CDK11A, CDK11B, CDKN2C, CELF1, CELF2, CELSR3, CENPM, CENPP, CENPX, CEP131, CEP250, CHADL, CHCHD1, CHI3L1, CHLSN, CHMP4B, CHMP6, CHORDC1, CHST1, CISH, CKAP2, CKAP5, CLDN1, CLEC14A, CLK3, CLP1, CMKLR1, CNOT1, CNOT12, CNTF, COL7A1, COMMD4, COMTD1, COP1, COPRS, CORO1C, COX19, COX5A, CPD, CPLX3, CPNE1, CPPED1, CREB1, CRIPT, CRLF3, CROCC, CSDC2, CSK, CSNK1D, CSRP1, CSTPP1, CTHRC1, CTNND1, CXCL14, CYB561D2, CYB5R1, CYBC1, CYP11A1, CYP1A1, CYP2D6, DAAM2, DAG1, DALRD3, DCAF1, DCXR, DDB2, DDX31, DECR1, DESI1, DFFB, DGKH, DGKZ, DHTKD1, DHX30, DLGAP4, DMAP1, DNAAF5, DNAJC24, DNAJC3, DNAJC9, DOCK3, DOCK7, DPH2, DPY30, DTX4, DUS1L, DUSP7, DYNC2LI1, DYNLRB1, EBNA1BP2, ECHDC3, ECRG4, EDC3, EDEM2, EHD3, EIF2S2, EIF3M, EIF6, ELF1, ELF3, ELOVL1, ELP4, ELP6, EP300, EPAS1, EPB41L1, EPS15, ERCC4, ERGIC3, ERI3, ERMAP, ERP27, ETAA1, EVI2A, EVI2B, FAAP100, FAAP20, FAF1, FAM111A, FAM120A, FAM120AOS, FAM177A1, FAM219B, FAM222A, FANCL, FAR1, FASN, FECH, FHL2, FICD, FMOD, FNBP4, FOXK2, FOXO1, FPGT, FSCN2, FZD5, FZD6, GALNT14, GAP43, GET4, GGNBP2, GGT7, GIT1, GIT2, GLTP, GMPPB, GNAI1, GNAI2, GNB1, GOSR1, GOT2, GPER1, GPR146, GPS1, GPX1, GSS, GSTCD, GTF3C4, H2AJ, H4C16, HAAO, HACE1, HEMK1, HGS, HNRNPA1L2, HYAL1, HYAL2, HYAL3, IARS1, IDH1, IFT20, IFT74, IFT81, IL18, IL1RAP, IMMP1L, IMPDH2, INKA1, INMT, INTS1, INTS12, IP6K1, IP6K2, IPO13, IPO9, IPPK, ISCU, ISLR, JUN, KAT6B, KBTBD4, KBTBD7, KCTD10, KDM4A, KDM5B, KIAA0040, KIF2C, KLF10, KLF4, KLHDC8B, KLHL12, KLHL18, KSR1, L3MBTL2, LAMB2, LGALS9, LIG3, LMOD1, LMTK1, LOXL1, LPXN, LRMDA, LRPPRC, LRRC45, LRRC47, LSM5, LTBP1, LYRM9, MACROH2A1, MADD, MAFG, MAFK, MAN2C1, MANF, MAP1LC3A, MAP4, MAPK8IP1, MAPKAPK3, MBD2, MBIP, MCRIP1, MDFIC, MDK, MED19, MED27, MED8, MEF2C, MEGF6, MEI1, MEMO1, METTL21A, MGP, MGST1, MIB2, MICAL2, MICALL2, MINDY4, MMAB, MMP24, MMP24OS, MOB3B, MON1A, MORN1, MPI, MRM1, MRPL12, MRPL50, MRPS14, MRPS31, MRTFA, MRTFB, MST1, MST1R, MTCH2, MTRF1, MVK, MYBPC3, MYH7B, MYL9, MYO19, MYOZ1, MYSM1, NAA16, NAA80, NAALAD2, NADK, NAGA, NARS1, NATD1, NAV1, NBN, NBPF1, NCALD, NCK2, NCKIPSD, NCOA6, NDRG3, NDST2, NDUFA6, NDUFAF3, NDUFAF8, NDUFS3, NEIL1, NF1, NFIL3, NFKBIA, NFS1, NICN1, NINJ1, NLE1, NLK, NLRC4, NME6, NNMT, NOL8, NOMO1, NPIPA2, NPLOC4, NPNT, NPRL2, NPTN, NR1H3, NSRP1, NTNG2, NUDT12, NUDT5, NUP160, OGFOD3, OGN, OLFM4, OMA1, OMD, OMG, OSBPL9, OXER1, OXLD1, P3H2, P4HB, P4HTM, PABPC1, PACSIN3, PADI2, PANK4, PARN, PARP3, PARVA, PATJ, PCBP4, PCMTD1, PCYT2, PDE6G, PDGFA, PEX10, PEX12, PEX16, PFKFB4, PHETA2, PHF2, PHF20, PHF21A, PHF5A, PHLDA3, PIGF, PIGU, PIGW, PIKFYVE, PINX1, PKP1, PLAA, PLAU, PLCH2, PLEKHH2, PLEKHM3, PLK3, PLXNB1, PML, PMM1, POC1A, POFUT4, POLDIP2, POLDIP3, POLI, POLR3H, PPA2, PPCDC, PPFIA4, PPM1B, PPP1R12B, PPP1R27, PPP2R3C, PPP3CB, PRDM1, PRDM11, PREP, PREPL, PRG2, PRKAR1B, PRKAR2A, PRKCE, PRKCZ, PRMT2IP, PROCR, PRORP, PROSER2, PRXL2B, PSMA6, PSMC3, PSMG3, PTCH2, PTPDC1, PTPMT1, PTPN23, PTPN9, PTPRF, PTPRJ, PTS, PYCR1, QARS1, QRICH1, QTMAN, RAB11FIP4, RABIF, RAC3, RAD23B, RAD51D, RAD54L2, RALGAPA1, RALY, RANGAP1, RAPSN, RASSF1, RB1CC1, RBM12, RBM15B, RBM5, RBM6, RBM7, RBX1, RCC2, RCN1, RER1, REXO2, RFFL, RFNG, RGCC, RHOQ, RIPK2, RNF11, RNF123, RNF135, RNF19A, RNF220, RNPEP, RPL29, RPP25, RPS8, RPTOR, RRM2B, RRP7A, RTN4RL2, RXRA, SAMD8, SARM1, SART3, SCAMP2, SCAMP5, SCAND1, SCAP, SDHB, SEC24C, SEC61A2, SECTM1, SELENOH, SELPLG, SEMA3B, SEMA3F, SEMA7A, SEPTIN3, SERPING1, SETBP1, SETX, SGSM3, SHISA4, SHISA5, SIN3A, SIRT7, SKI, SLC14A1, SLC16A3, SLC25A10, SLC25A15, SLC25A17, SLC25A20, SLC25A32, SLC26A6, SLC2A1, SLC30A6, SLC35C1, SLC35E2B, SLC38A10, SLC39A13, SLC43A1, SLC43A3, SLC46A1, SLC6A9, SLC71A2, SLFN11, SLFN12, SLFN13, SLFN5, SMAD5, SMARCC1, SMDT1, SMIM1, SMTNL1, SNAI2, SNU13, SOX7, SPACA9, SPAG1, SPAG4, SPAST, SPI1, SPRED2, SPTLC1, SRBD1, SREBF2, SRP54, SSH1, SSH2, SSRP1, SSU72, ST13, ST3GAL3, STOML1, SUGT1, SUSD3, SUZ12, SZT2, TACSTD2, TAF15, TBCK, TCF20, TCF4, TCHP, TCTA, TEAD1, TEF, TEFM, TES, TET2, TEX264, TGFBI, TGFBRAP1, TGIF2, THADA, TIE1, TIMM10, TIMM17A, TLR4, TM2D1, TMA7, TMEM115, TMEM119, TMEM161B, TMEM183A, TMEM52, TMEM53, TMEM9, TMEM97, TMPRSS5, TMX2, TNC, TNFAIP1, TNFRSF13C, TNFRSF14, TNNI1, TNNI3K, TNNT2, TNRC6B, TOB2, TP53I11, TP53I13, TP53INP2, TP73, TPRG1L, TRAIP, TREX1, TRIM32, TRPC4AP, TSLIG2, TSLIG3A, TSPAN18, TTC27, TTC39A, TTF1, TUSC2, UBA7, UBE2L6, UBE3B, UBL7, UBR5, UGGT2, ULK3, UNC119, UNG, UPF2, UQCC1, UQCRC1, USP1, USP19, USP28, USP30, USP4, USP54, USP6NL, UTP6, UXS1, VAV2, VCL, VDAC2, VMA12, VPS36, VRK2, VTN, VWA8, WBP11, WBP4, WDR5, WDR6, WRAP73, WSB1, XPNPEP3, XRCC6, YIPF4, YPEL4, YWHAZ, ZBTB16, ZC3H7B, ZDHHC5, ZEB2, ZFAND2A, ZFP36L2, ZFP91, ZMYND10, ZNF169, ZNF189, ZNF408, ZNF484, ZNF503, ZNF589, ZNF706, ZNF830, ZRANB2, ZSWIM8, ZW10

Column: 12888_2026_8369_MOESM1_ESM.xlsx-ST13_FOCUS-Unnamed_3
Genes (771): AAR2, ABCC4, ABHD14A, ABHD14B, ABHD15, ACACB, ACO2, ACP2, ACSS2, ACTG1, ACY1, ADAP1, ADAP2, ADIPOR1, ADK, ADORA1, ADSL, AGAP5, AHCY, AIMP1, AK8, AKAP11, ALAS1, ALDOB, ALG6, ALKBH2, ALYREF, AMBRA1, AMT, ANAPC11, ANKRD13A, ANKRD13B, ANKRD46, ANXA7, AP2B1, AP3M1, APEH, AQP1, ARFGAP2, ARHGAP1, ARHGAP42, ARHGDIA, ARHGDIB, ARID3B, ARIH2, ARL14EP, ARL16, ARL8A, ARMH1, ASCC3, ASPN, ASPSCR1, ASTN2, ATAD3A, ATAD3B, ATAD5, ATG13, ATG4C, ATP13A2, ATP2A2, ATP6V0B, ATP6V1C1, ATP6V1E2, ATP8B1, ATRIP, AUH, AVL9, AZIN1, B4GALT2, BAALC, BAHCC1, BAIAP2, BCO2, BEND5, BEST4, BFAR, BICD2, BLMH, BMAL1, BRD3, BRD3OS, BSN, BTBD10, BTBD19, BTG2, C11orf71, C12orf60, C12orf76, C18orf54, C1QTNF4, C1orf174, C3orf18, C3orf62, C9orf72, CAAP1, CACNA2D2, CALML6, CAMK1D, CAMK2G, CAMKMT, CAPZA2, CARD19, CATSPER3, CAV1, CAV2, CCDC134, CCDC137, CCDC24, CCDC51, CCDC71, CCL2, CCL5, CCNYL1, CCT6B, CD276, CD36, CD7, CD82, CDC123, CDC20, CDC25A, CDH2, CDK11A, CDK11B, CDKN2C, CELF1, CELF2, CELSR3, CENPM, CENPP, CENPX, CEP131, CEP250, CHADL, CHCHD1, CHI3L1, CHLSN, CHMP4B, CHMP6, CHORDC1, CHST1, CISH, CKAP2, CKAP5, CLDN1, CLEC14A, CLK3, CLP1, CMKLR1, CNOT1, CNOT12, CNTF, COL7A1, COMMD4, COMTD1, COP1, COPRS, CORO1C, COX19, COX5A, CPD, CPLX3, CPNE1, CPPED1, CREB1, CRIPT, CRLF3, CROCC, CSDC2, CSK, CSNK1D, CSRP1, CSTPP1, CTHRC1, CTNND1, CXCL14, CYB561D2, CYB5R1, CYBC1, CYP11A1, CYP1A1, CYP2D6, CYP2D7, DAAM2, DAG1, DALRD3, DCAF1, DCXR, DDB2, DDX31, DECR1, DESI1, DFFB, DGKH, DGKZ, DHTKD1, DHX30, DLGAP4, DMAP1, DNAAF5, DNAJC24, DNAJC3, DNAJC9, DOCK3, DOCK7, DPH2, DPY30, DTX4, DUS1L, DUSP7, DYNC2LI1, DYNLRB1, EBNA1BP2, ECHDC3, ECRG4, EDC3, EDEM2, EHD3, EIF2S2, EIF3M, EIF6, ELF1, ELF3, ELOVL1, ELP4, ELP6, EP300, EPAS1, EPB41L1, EPS15, ERCC4, ERGIC3, ERI3, ERMAP, ERP27, ETAA1, EVI2A, EVI2B, FAAP100, FAAP20, FAF1, FAM111A, FAM120A, FAM120AOS, FAM177A1, FAM219B, FAM222A, FANCL, FAR1, FASN, FECH, FHL2, FICD, FMOD, FNBP4, FOXK2, FOXO1, FPGT, FSCN2, FZD5, FZD6, GALNT14, GAP43, GET4, GGNBP2, GGT7, GIT1, GIT2, GLTP, GMPPB, GNAI1, GNAI2, GNB1, GOSR1, GOT2, GPER1, GPR146, GPS1, GPX1, GSS, GSTCD, GTF3C4, H2AJ, H4C16, HAAO, HACE1, HEMK1, HGS, HNRNPA1L2, HYAL1, HYAL2, HYAL3, IARS1, IDH1, IFT20, IFT74, IFT81, IL18, IL1RAP, IMMP1L, IMPDH2, INKA1, INMT, INTS1, INTS12, IP6K1, IP6K2, IPO13, IPO9, IPPK, ISCU, ISLR, ITCH, JUN, KAT6B, KBTBD4, KBTBD7, KCTD10, KDM4A, KDM5B, KIAA0040, KIF2C, KLF10, KLF4, KLHDC8B, KLHL12, KLHL18, KSR1, L3MBTL2, LAMB2, LGALS9, LIG3, LMOD1, LMTK1, LOXL1, LPXN, LRMDA, LRPPRC, LRRC45, LRRC47, LSM5, LTBP1, LYRM9, MACROH2A1, MADD, MAFG, MAFK, MAN2C1, MANF, MAP1LC3A, MAP4, MAPK8IP1, MAPKAPK3, MBD2, MBIP, MCRIP1, MDFIC, MDK, MED19, MED27, MED8, MEF2C, MEGF6, MEI1, MEMO1, METTL21A, MGP, MGST1, MIB2, MICAL2, MICALL2, MINDY4, MMAB, MMP24, MMP24OS, MOB3B, MON1A, MORN1, MPI, MRM1, MRPL12, MRPL50, MRPS14, MRPS31, MRTFA, MRTFB, MST1, MST1R, MTCH2, MTRF1, MVK, MYBPC3, MYH7B, MYL9, MYO19, MYOZ1, MYSM1, NAA16, NAA80, NAALAD2, NADK, NAGA, NARS1, NATD1, NAV1, NBN, NBPF1, NCALD, NCK2, NCKIPSD, NCOA6, NDRG3, NDST2, NDUFA6, NDUFAF3, NDUFAF8, NDUFS3, NEIL1, NF1, NFIL3, NFKBIA, NFS1, NICN1, NINJ1, NLE1, NLK, NLRC4, NME6, NNMT, NOL8, NOMO1, NPIPA2, NPLOC4, NPNT, NPRL2, NPTN, NR1H3, NSRP1, NTNG2, NUDT12, NUDT5, NUP160, OGFOD3, OGN, OLFM4, OMA1, OMD, OMG, OSBPL9, OXER1, OXLD1, P3H2, P4HB, P4HTM, PABPC1, PACSIN3, PADI2, PANK4, PARN, PARP3, PARVA, PATJ, PCBP4, PCMTD1, PCYT2, PDE6G, PDGFA, PEX10, PEX12, PEX16, PFKFB4, PHETA2, PHF2, PHF20, PHF21A, PHF5A, PHLDA3, PIGF, PIGU, PIGW, PIKFYVE, PINX1, PKP1, PLAA, PLAU, PLCH2, PLEKHH2, PLEKHM3, PLK3, PLXNB1, PML, PMM1, POC1A, POFUT4, POLDIP2, POLDIP3, POLI, POLR3H, PPA2, PPCDC, PPFIA4, PPM1B, PPP1R12B, PPP1R27, PPP2R3C, PPP3CB, PRDM1, PRDM11, PREP, PREPL, PRG2, PRKAR1B, PRKAR2A, PRKCE, PRKCZ, PRMT2IP, PROCR, PRORP, PROSER2, PRXL2B, PSMA6, PSMC3, PSMG3, PTCH2, PTPDC1, PTPMT1, PTPN23, PTPN9, PTPRF, PTPRJ, PTS, PYCR1, QARS1, QRICH1, QTMAN, RAB11FIP4, RABIF, RAC3, RAD23B, RAD51D, RAD54L2, RALGAPA1, RALY, RANGAP1, RAPSN, RASSF1, RB1CC1, RBM12, RBM15B, RBM5, RBM6, RBM7, RBX1, RCC2, RCN1, RER1, REXO2, RFFL, RFNG, RGCC, RHOQ, RIPK2, RNF11, RNF123, RNF135, RNF19A, RNF220, RNPEP, RPL29, RPP25, RPS8, RPTOR, RRM2B, RRP7A, RTN4RL2, RXRA, SAMD8, SARM1, SART3, SCAMP2, SCAMP5, SCAND1, SCAP, SDHB, SEC24C, SEC61A2, SECTM1, SELENOH, SELPLG, SEMA3B, SEMA3F, SEMA7A, SEPTIN3, SERPING1, SETBP1, SETX, SGSM3, SHISA4, SHISA5, SIN3A, SIRT7, SKI, SLC14A1, SLC16A3, SLC25A10, SLC25A15, SLC25A17, SLC25A20, SLC25A32, SLC26A6, SLC2A1, SLC30A6, SLC35C1, SLC35E2B, SLC38A10, SLC39A13, SLC43A1, SLC43A3, SLC46A1, SLC6A9, SLC71A2, SLFN11, SLFN12, SLFN13, SLFN5, SMAD5, SMARCC1, SMDT1, SMIM1, SMTNL1, SNAI2, SNU13, SOX7, SPACA9, SPAG1, SPAG4, SPAST, SPI1, SPRED2, SPTLC1, SRBD1, SREBF2, SRP54, SSH1, SSH2, SSRP1, SSU72, ST13, ST3GAL3, STOML1, SUGT1, SUSD3, SUZ12, SZT2, TACSTD2, TAF15, TBCK, TCF20, TCF4, TCHP, TCTA, TEAD1, TEF, TEFM, TES, TET2, TEX264, TGFBI, TGFBRAP1, TGIF2, THADA, TIE1, TIMM10, TIMM17A, TLR4, TM2D1, TMA7, TMEM115, TMEM119, TMEM161B, TMEM183A, TMEM52, TMEM53, TMEM9, TMEM97, TMPRSS5, TMX2, TNC, TNFAIP1, TNFRSF13C, TNFRSF14, TNNI1, TNNI3K, TNNT2, TNRC6B, TOB2, TP53I11, TP53I13, TP53INP2, TP73, TPRG1L, TRAIP, TREX1, TRIM32, TRPC4AP, TSLIG2, TSLIG3A, TSPAN18, TTC27, TTC39A, TTF1, TUSC2, UBA7, UBE2L6, UBE3B, UBL7, UBR5, UGGT2, ULK3, UNC119, UNG, UPF2, UQCC1, UQCRC1, USP1, USP19, USP28, USP30, USP4, USP54, USP6NL, UTP6, UXS1, VAV2, VCL, VDAC2, VMA12, VPS36, VRK2, VTN, VWA8, WBP11, WBP4, WDR5, WDR6, WRAP73, WSB1, XPNPEP3, XRCC6, YIPF4, YPEL4, YWHAZ, ZBTB16, ZC3H7B, ZDHHC5, ZEB2, ZFAND2A, ZFP36L2, ZFP91, ZMYND10, ZNF169, ZNF189, ZNF408, ZNF484, ZNF503, ZNF589, ZNF706, ZNF830, ZRANB2, ZSWIM8, ZW10

Column: 12888_2026_8369_MOESM1_ESM.xlsx-ST_15_MAGMA-Supplementary_Table_15_Multi-marker_genome_annotation_analysis_MAGMA
Genes (110): AMIGO3, ARIH2, ARPP21, ASCC3, BMAL1, BSN, C17orf58, C1QTNF4, C3orf38, C3orf62, CAMK2G, CCDC71, CDHR4, CELF2, CGGBP1, CIMIP7, CNTN5, CNTNAP5, CSMD3, CYP2W1, DAB1, DAG1, DALRD3, DCC, DNAH11, DRD2, ELAVL4, ERI3, FAM120A, FAM120AOS, FANCL, FOXP2, GALNTL6, GMPPB, GPER1, GRM8, HEXIM1, HS6ST3, ICA1L, IHO1, IP6K1, IPO9, KCTD10, KLHDC8B, LAMB2, LIN28B, LMOD1, LRFN5, LRPPRC, LSAMP, LYRM9, MAGOH, MAP1LC3A, MMAB, MSRA, MST1, MTCH2, MVK, MYO1H, NCAM1, NCOA6, NDST2, NDUFS3, NICN1, P4HTM, PAX6, PDE4B, PHF2, PIGU, PLAU, PPA2, PRKAR2A, PRSS53, PSMC3, PTPMT1, QARS1, QRICH1, RANGAP1, RHOA, RNF123, SDK1, SELENOH, SHISA4, SLC25A20, SLC39A13, SMAD5, SOX5, SP4, SPI1, STX1B, STX4, SYT14, TCF4, TCTA, TET2, TMEM161B, TMX2, TOX3, TRAIP, UBA7, UBE3B, USP19, USP4, VRK2, WDR6, ZC3H7B, ZFHX4, ZNF646, ZNF654, ZSWIM8

Column: 12888_2026_8369_MOESM1_ESM.xlsx-ST_15_MAGMA-Unnamed_1
Genes (109): AMIGO3, ARIH2, ARPP21, ASCC3, BMAL1, BSN, C17orf58, C1QTNF4, C3orf38, C3orf62, CAMK2G, CCDC71, CDHR4, CELF2, CGGBP1, CIMIP7, CNTN5, CNTNAP5, CSMD3, CYP2W1, DAB1, DAG1, DALRD3, DCC, DNAH11, DRD2, ELAVL4, ERI3, FAM120A, FAM120AOS, FANCL, FOXP2, GALNTL6, GMPPB, GPER1, GRM8, HEXIM1, HS6ST3, ICA1L, IHO1, IP6K1, IPO9, KCTD10, KLHDC8B, LAMB2, LIN28B, LMOD1, LRFN5, LRPPRC, LSAMP, LYRM9, MAGOH, MAP1LC3A, MMAB, MSRA, MST1, MTCH2, MVK, MYO1H, NCAM1, NCOA6, NDST2, NDUFS3, NICN1, P4HTM, PAX6, PDE4B, PHF2, PIGU, PLAU, PPA2, PRKAR2A, PRSS53, PSMC3, PTPMT1, QRICH1, RANGAP1, RHOA, RNF123, SDK1, SELENOH, SHISA4, SLC25A20, SLC39A13, SMAD5, SOX5, SP4, SPI1, STX1B, STX4, SYT14, TCF4, TCTA, TET2, TMEM161B, TMX2, TOX3, TRAIP, UBA7, UBE3B, USP19, USP4, VRK2, WDR6, ZC3H7B, ZFHX4, ZNF646, ZNF654, ZSWIM8
